Paper: PMC9469603
Gene lists read by software from the paper's tables and supplementary files (Rummagene). Names were converted to human gene symbols, whatever the organism studied; row order is not kept.

Column: 10020_2022_Article_521.nxml--Gene
Caption: using SYBR Green PCR Kit (Qiagen, Frankfurt, Germany) to evaluate the expression of KCNQ1OT1, EIF**2**  The primer sequence for RT-qPCR assayForward (5′–3′)KCNQ1OT1EIF2B5DNMT1DNMT3ADNMT3BGAPDH
Genes (5): DNMT1 DNMT3A EIF2B5 DNMT3B GAPDH
